Paper: PMC1762434
Source: Rummagene, which extracts columns of genes from supplementary tables. Genes are given as human symbols even where the study used another organism, and not in the table's order.

Column: pone.0000114.nxml--EG_SYMBOL
Caption: ethnicity played a significant factor in transcript selection. AAM GAP scores are included in **Table 3**  Significantly regulated transcripts identify three functional groups as shared across cocaine, cannabis and phencyclidine abuse casesCalmodulin-related signalingS100A16THTPACAMK2BCALM1CALM2Golgi/ER-related transcriptsAAK1AP1M2AP2A1AP4B1FLOT1RIMBP2RAB9AASGR2ARL6IP4NCLNYIPF5GCC1COG4COPZ1CTSDDPP7CPVLLEPREL1SEMA3BCRMP1VPS37CLipid/cholesterol metabolismAPOL1APOL2SCARB1FDFT1PRKAB1LASS4PTGESZDHHC1ZDHHC8PHLDB1PXMP4ECHDC1
Genes (38): CERS4, ZDHHC8, PHLDB1, APOL1, AP1M2, SEMA3B, ARL6IP4, SCARB1, ASGR2, CALM2, DPP7, AAK1, CAMK2B, AP2A1, CPVL, FLOT1, RIMBP2, PXMP4, NCLN, YIPF5, CALM1, FDFT1, ZDHHC1, ECHDC1, CTSD, GCC1, AP4B1, APOL2, VPS37C, S100A16, COG4, PTGES, CRMP1, PRKAB1, COPZ1, P3H2, RAB9A, THTPA
